Paper: PMC4077660
Gene lists read by software from the paper's tables and supplementary files (Rummagene). Names were converted to human gene symbols, whatever the organism studied; row order is not kept.

Column: pmed.1001669.s002.doc-0-Nearby_gene
Caption: the association between the confounding factors and the weighted allele score was also estimated (**Table S2**)  p -Values for the individual SNP associations with confounding factors. (DOC)  Click here for additional data file
Genes (29): BDNF CADM2 ETV5 FAIM2 FANCL FTO GNPDA2 GPRC5B HMGA1 KCTD15 LINGO2 LRP1B MAP2K5 MC4R MTCH2 MTIF3 NEGR1 NRXN3 PRKD1 PTBP2 RPL27A SEC16B SH2B1 SLC39A8 TFAP2B TMEM160 TMEM18 TNNI3K ZNF608

Column: pmed.1001669.s001.doc-0-Unnamed_1
Caption: associations for the individual associations between each of the 32 SNPs and confounding factors (**Table S1**)  Associations of individual BMI-related SNPs with BMI, fat mass, lean mass, and asthma. (DOC)  Click here for additional data file
Genes (11): CADM2 ETV5 FANCL GNPDA2 LRP1B NEGR1 PTBP2 SEC16B SLC39A8 TMEM18 TNNI3K

Column: pmed.1001669.s001.doc-1-Unnamed_1
Genes (12): BDNF FAIM2 HMGA1 LINGO2 MAP2K5 MTCH2 MTIF3 NRXN3 PRKD1 RPL27A TFAP2B ZNF608

Column: pmed.1001669.s001.doc-2-Unnamed_1
Genes (6): FTO GPRC5B KCTD15 MC4R SH2B1 TMEM160
